Paper: PMC3355044
Gene lists read by software from the paper's tables and supplementary files (Rummagene). Names were converted to human gene symbols, whatever the organism studied; row order is not kept.

Column: 1471-2350-13-7.nxml--Gene_Symbol_dbSNP_RS_ID
Genes (7): RABEP1, NDUFA12, NISCH, MUC21, CTNNA3, TUSC1, THEMIS

Column: 1471-2350-13-7-S1.XLSX-Sheet1-Unnamed_5
Caption: the SNPs due to LD, the association analysis was run with a p-value = **1**  Additional file 1Table SA. Complete list of 199 SNPs from logistic regression approach I with corresponding pathway, disease or biological function information which may be pertinent to AD  Click here for file
Genes (163): GPR85, WASHC5, NPSR1, ENPP2, KIF5C, KHDRBS3, EIF4G2, PATE1, ECD, CCDC3, FABP5, CCSER2, FAT4, CFAP144, GCFC2, FLVCR2, CCDC85A, SNRPN, LHX9, ZNF717, IRX1, SLC35F3, ITGA11, ZPLD1, ZFP64, NFASC, FBXL13, LARP1B, TM4SF20, IRAK3, LRMDA, KDR, ATP6V1C2, ZMYND8, SEMA6A, RBM47, ALLC, TRPM1, FHIT, NRXN1, ATP5PO, PALLD, ERMP1, SGO1, TMEM215, DAW1, GRIK4, ASTN1, SLC8A1, NISCH, CXCL14, OTOR, ARL5B, GATA3, CRYBB2, PSD3, MAT2B, NRG1, VEGFA, FAM13C, GRIA4, MSX2, BBS2, PELI2, KIF20B, XPNPEP1, CPEB2, MUC21, TRPA1, TSHZ1, DHRS1, SPATA13, TMEM87A, CACNA1C, SKA1, AGA, LRP8, PANK2, LIN52, CDCP2, GAN, RASGEF1B, STAT4, THEMIS, MMEL1, JAG1, PDCD1LG2, GPR157, SOX5, NUGGC, CPA6, DCC, CADM1, KLHL1, TMCC3, ADCY2, ATF7, CCDC60, PLS1, TRAF3, HNRNPA1L2, ZNF594, ADGRD1, REEP3, RAPGEF2, EPHB6, FZD8, EXOC2, MEOX2, MYC, PDE1C, STIM2, SEMA7A, RANBP3L, KLK12, GPC5, GATA6, MCTP2, TAPT1, TXNL1, ITGA9, ZP4, INPP4B, SOCS1, DSCAML1, ZNF385D, AADAT, GLP1R, LUZP2, RARB, CEP85, BAP1, TMEM123, SERPINA6, DERL3, MYO1B, NRP1, MTARC2, COX7B2, TBC1D31, PCDH7, SPOCK3, RPL7A, ALK, CLASP1, SAMD5, BUB3, FAM149B1, CPM, CYLD, DRC8, TUSC1, MUCL1, DNAJB9, UBAC2, VTCN1, COL4A4, SPATA31F1, CELF4, HS2ST1, DSCAM, NUB1, EEF2KMT

Column: 1471-2350-13-7-S1.XLSX-Sheet1-Unnamed_9
Genes (159): PCDH7, FBXL13, GLP1R, NUGGC, ASTN1, RNF24, FHIT, CPM, DRD1, ZFP64, SLC35F3, C1QTNF7, WASHC5, RABEP1, EPHB6, UBL7, PMP2, ASB3, CTAGE1, NDUFA12, PLS1, GRIK4, CEP85, GRID1, H6PD, NABP1, MAPK4, HELB, CLASP1, DACH1, TRPC1, GPR26, USP38, DCD, NUB1, TMEM87A, ITGA9, ARAP2, BBS2, NRG1, NRXN1, LDB2, ALK, NCOA3, ADAMTS16, CAAP1, MTARC1, ADCY2, FAM149B1, IMMP2L, HNRNPD, PALLD, BAP1, PPP1R3A, PCSK2, XPNPEP1, GALNT18, ECD, SLC1A3, MMP7, ITGB1, PLXDC2, SLC16A9, RABGGTA, BUD13, APTX, NFASC, BACE2, CFAP144, CRPPA, UBE2E2, MRPL14, RPL7A, SPHKAP, NR2F2, MSANTD4, ZNF516, ANKRD30A, INTU, MRPS6, RBFOX1, FAM135B, TM9SF2, FLVCR2, GALNTL6, ETNK1, LMO4, TNP2, TM4SF20, CHRM3, DSCAML1, KIF5C, FOXQ1, DERL3, ALCAM, NSUN7, SFSWAP, THEMIS, DPY19L1, DMRTB1, CYB5R5, LARP1B, SPATA13, NEK7, COL4A4, STAT4, SERPINA6, DCC, GPC5, SOX11, VTCN1, DHRS1, GABRA4, CCDC3, SASH1, ANXA10, LRRTM4, ROBO2, TBC1D31, TMEM260, GAN, SALL1, BTBD3, VRK2, DRC8, NISCH, RAPGEF2, VSX2, RARB, ATP6V1C2, LRMDA, ENPP2, KCNB2, HTR7, CCDC60, KLF13, MT4, ATF7, DTWD2, AMN, CACNA1C, PKDCC, KDR, PREX2, UBE3A, KLK13, WWC1, TOX3, MLANA, LSM5, ITGA11, ACTRT2, RIC1, ZNF385D, PIK3C3, GSDMC, PSD3, CELF2, C6orf15
